Gene lists read by software from the paper's tables and supplementary files (Rummagene). Names were converted to human gene symbols, whatever the organism studied; row order is not kept.

Genes (23): ABCB1, AP1AR, ATP8B1, BRMS1L, CROT, CRYAB, CYLD, DRAM1, GCNA, H2AC13, H2BC18, HPDL, KCTD6, MRPL50, NUDCD2, PIGW, PIK3R3, SATB2, TRAPPC6B, TSPYL4, VPS4B, ZBED8, ZNF251
Column: v1.xml-Table_1-Gene_Symbol

Paper: PMC3269315
